Paper: PMC11076517
Gene lists read by software from the paper's tables and supplementary files (Rummagene). Names were converted to human gene symbols, whatever the organism studied; row order is not kept.

Column: 41598_2024_60593_MOESM2_ESM.xlsx-Supplementary_Table_S1-Supplementary_Table_S1_Abbreviations
Genes (57): ELF2, RNPC3, ACTN4, EN2, SSBP1, SMNDC1, GET3, ME2, ERP44, SACM1L, RAC3, CELSR3, PDZD8, H2AC20, BEX3, BASP1, RBBP9, OR51E2, TSNAX, GFRA1, AGK, WDR45B, SDC1, NAMPT, KHDRBS1, ZNF827, F3, JADE1, ZDHHC6, PCDH19, SHTN1, SMN1, NAF1, CNDP2, ABCE1, PPID, TUBB2B, MKI67, DHX9, NAA15, IQGAP2, NOM1, REPIN1, CNTN1, H1-10, GK3, CD44, SETD7, YBX3, SAMD5, POLK, SNX27, PCBP3, RPS3A, SARS1, NDRG1, GAPDH

Column: 41598_2024_60593_MOESM2_ESM.xlsx-Supplementary_Table_S2-Unnamed_2
Genes (39): ABCE1, PPID, CD44, JADE1, RAC3, TUBB2B, CNDP2, PDZD8, GK, H2AC20, OR51E2, SMNDC1, IQGAP2, NOM1, SHTN1, ZDHHC6, CNTN1, AGK, ACTN4, GFRA1, GK3, REPIN1, POLK, NAF1, ERP44, SARS1, SSBP1, ZNF827, NAA15, NAMPT, SAMD5, MKI67, BEX3, BASP1, CELSR3, NDRG1, EN2, ELF2, SETD7

Column: 41598_2024_60593_MOESM2_ESM.xlsx-Supplementary_Table_S4-Unnamed_2
Genes (2409): QARS1, TMCO1, PIH1D1, PTPN11, TIMM23, ACTN1, RRM2, ZNF326, AP1B1, NDUFB9, MICOS10, ARL8B, HNRNPA1L3, RSL1D1, CFAP57, SORD, CCT5, SNX3, USP9Y, SKIC3, IPO5, CCT7, XRCC5, HSPD1, DBI, ARPC3, VPS26A, TRIP13, TXNDC12, HMGA1, EMC1, CAMK2D, PDIA4, MARCKSL1, AGL, DDX23, POLR2E, FLOT2, AIMP1, COX7A2, ADH5, RAB7A, UQCRFS1, BCAP31, VKORC1, BTF3, PSMB7, PAIP1, ILF3, TIMM8B, PTRH2, STAM, TIPRL, ZNF638, DDX1, AP3M1, NOP56, FLVCR1, PPID, TOP2B, PNPT1, RPF2, GOLPH3, UBE2S, CPNE1, SNX12, MPHOSPH9, THOP1, KPNA1, CSNK2A1, RPL32, DCD, TBC1D10B, CHD4, SEMA6A, ACIN1, NDUFV2, GCLM, UBAP2L, EIF3CL, MTHFD1, BRIX1, HEXIM1, NHERF1, DCTPP1, MGST1, GFPT1, ACAA2, GRPEL1, CLTB, ARCN1, HNRNPA2B1, PSMA4, DYNC1I2, PHB2, CYB5R3, EIF5, PDCD10, ARHGEF9, SEC16A, COPS6, NADK, SNRPB, DPY30, PRKRA, FSCN1, DPP3, CIAO1, NAA15, ISOC1, ENSA, SPRYD4, RPL37, SPTBN4, COA3, GBF1, YLPM1, MPI, TRIM28, TXNDC17, TUBB4B, TSLIG3A, DTYMK, AFG3L2, SSR4, UBE2D3, VAC14, SMU1, HADHA, GNL3, POLR1C, GNAS, ANXA11, PITPNB, RAN, CMBL, PRPF19, SCAMP2, CTNNBL1, TENM1, CCL28, LASP1, NLE1, LSR, PPP2CA, SGTA, ZNF92, ENAH, HNRNPC, CD2BP2, ASAP2, TCHH, SUCLG2, NUP98, HSPA14, TET2, RRS1, TKT, PTBP1, GPS1, CLUH, IST1, ANXA4, LAP3, TMSB10, IRGQ, RPS14, ZNF207, MACF1, FARSA, IGF2BP3, RAB18, DPF1, PDHB, DDX42, HDGFL2, TRIP6, CELF1, SEPTIN9, PTK7, MYZAP, DRC3, BCKDHA, RBM26, PEG10, AP2B1, SLTM, NPM3, TRIM25, GTF3C5, DHX30, PKP2, MSH6, DCPH1, RRM1, PFKL, MYH9, RACK1, EXOSC3, RTCB, RSPH9, SNU13, UBE2L3, SRSF4, LONP1, GPI, SBDS, SNRPE, LSM6, TRAPPC3, STK26, SCO1, PRC1, NIPSNAP2, KIF2A, CALR, UBE2V2, PSMG1, SF3A1, CCDC124, CHD9, ETF1, EWSR1, AIMP2, OGT, CLPP, DCTN2, IKZF3, CAMSAP3, NUP107, IPO7, GTPBP1, ARL3, SART1, ERO1A, EGFLAM, MTX2, ARHGEF17, DYNLRB1, EIF3D, FKBP4, GLUL, VPS4B, DECR1, PSMD6, VIM, CTSZ, SPAG9, EMG1, UQCR10, MED12L, HAGH, DAD1, MRPL49, SLC38A2, METAP2, HSPA8, WDFY4, EPCAM, PRKAR1A, NCOA5, UTP15, MTX1, FFAR4, UBQLN1, ACAT1, SNX27, ACTBL2, CPSF3, COX17, CRCT1, KIF21B, ZNF66, PFN1, RBM3, CTNND1, RBM8A, TOMM20, TCF4, IRF2BP2, MOB1B, VDAC1, MRPL22, COPB2, OSTC, XYLT1, FKBP8, QKI, ALDH1A2, KRT77, MBNL1, SHTN1, SEC23A, COQ9, RBM42, ANXA6, TLE3, CNN3, STT3B, SCP2, EIF6, GSTCD, SBK1, MTARC1, RECQL, TRMT112, FNDC1, IRF6, SAFB2, TLN1, CYB5A, IQGAP1, SUMO4, PPIF, DDAH1, SLC25A11, CHLSN, SLC12A3, DBN1, PTGES3, MKI67, RPL14, EIF4G2, UAP1, HEXB, SLFN11, NUCKS1, ATAD3A, GLG1, PSMD11, DUSP19, CRK, PPP6R3, MACROH2A1, NAE1, SMC3, RPS4X, TARDBP, EXOSC6, MT1X, DPM1, EIF3A, CPPED1, HK1, TMSB15A, DLD, SPATA31F1, RAB1A, PRMT5, NDUFS4, MCM3, STAT3, NPY5R, FAU, NDUFA9, ATP10A, KTN1, ALDH4A1, EML4, EIF4A3, NARS1, SMCHD1, PIP4K2A, ARF5, HLA-C, PSMB6, MAT2A, HSPA9, ATP5PO, NOL9, TRABD, CLCN7, USP7, TLR10, MRPS33, LAMP1, KIF1A, CKS1B, RPRD1B, LMAN2, PTGR3, INPPL1, RBM17, IGF2BP2, BID, C2CD4B, RCC1, PCNP, ACADVL, NACA2, CAVIN3, LAMTOR5, ACOT13, HNRNPAB, PUDP, SLC26A6, MRPS31, LPCAT3, DYNC1LI2, ATP5F1D, MMGT1, UGP2, DPYSL5, CAND1, UQCRH, SEC13, RPL10, KIF4A, RPL30, UGDH, LRPPRC, MAPK3, RPL23A, PRRC2C, TXNRD1, TTC1, PGRMC2, VRK1, TMED5, MRPL39, C1QBP, UCHL1, COG3, CS, RCOR1, HNRNPLL, S100A13, DDX3X, PRPF6, BROX, NDUFS8, RSF1, MAT2B, KRAS, APOO, UQCC2, GEMIN5, FKBP5, TXLNG, ACTL6A, TSN, IRS4, INF2, ATP6V0A1, AP1M1, KPNA2, DHFR, EIF2A, PSMC3, MRPL1, MTUS2, DNPH1, PRPF38B, PDCD11, PURB, COX6B1, HDAC1, MAF, PDE12, NSDHL, MAP1LC3B, IDI1, SLK, ANP32E, RAD21, RAP1B, MYH10, SUCLA2, PPP2R1A, EIF2S2, SYNE3, RPS8, NUDT21, FMR1, VWA3B, NOSIP, UTP18, UPF2, YBX3, RAE1, PCMT1, DARS2, SNRNP200, CIRBP, SF3B3, TPD52, MAPRE1, PARP1, CYP51A1, PLEKHS1, PPP1R14B, AP1G1, SEH1L, THRAP3, NUP93, LARP1, KIAA1210, DNAH3, CTSB, PDCD4, AHSA1, TUBB4A, ADISSP, ENO1, TTLL12, CCT3, EPHX1, MAGOHB, LDHD, MTAP, YWHAB, SNRNP70, PDCD6, XRN2, APAF1, UBA2, ATP6V1C1, CSE1L, MTPN, NUMA1, CHERP, RPA1, EIF3E, PDLIM5, JPT1, RACGAP1, DNM2, SH3GLB2, PSMA5, G3BP2, H1-4, HSP90AB1, RBM39, EFTUD2, PCBP2, NDUFB1, PWP1, PRMT1, CWF19L1, POLR1D, GFPT2, CUL9, ALDOA, BSG, ANXA7, CAD, RAB11B, CDC42, ADK, PSMF1, GRWD1, EIF2AK2, ALDH9A1, NOVA2, EIF3L, EBNA1BP2, BPNT1, CCNT1, RBM28, SLC35A4, PNPO, DDX50, SYNJ2BP, KRT8, EXOSC8, POLDIP2, SUGT1, HEBP1, TPP2, NDUFB8, HSPH1, PSMC1, CDC5L, TIAL1, MOB4, COX15, EIF3B, SRRM2, SEC22B, COX7C, CUZD1, HMGCS1, SFPQ, G3BP1, JAK3, ADGRL3, SF3B1, RPL22, RRP15, TACC2, MYEF2, ZRANB2, RPS24, RPS19, BMS1, HPS3, RAB40C, GOT2, SLC38A1, QTRT1, METAP1, PGM3, CYCS, CMC1, NAT10, SMARCC1, GNPDA1, DDX20, VDAC3, ALDH18A1, RPL9, RPS2, STUB1, CMPK1, STX12, HNRNPU, FHL1, NRDC, LRRFIP1, NCOR1, TSC1, NOP16, NKRF, HSBP1, DTD1, PPA2, PAICS, ERP44, SRP19, CARHSP1, HMGN1, EIF4EBP1, DHCR24, CDK2, PRRC1, CORO1B, SPATC1, SRSF7, ANP32A, WDR44, CKB, POLA1, CZIB, POLR2B, TPM3, TAF3, MTA1, PA2G4, ZMPSTE24, ATP2A2, CNOT2, ABRACL, PRPF4, NDUFAF3, ACOX2, KRT14, TRIP11, DHX9, TNPO1, PRPSAP2, SAP18, WDR36, UFC1, MRPL37, PSMD2, CDADC1, PPA1, BZW1, IDH3A, ATP5MG, PSAP, XRCC6, TPR, CDK4, HSPBP1, HERC1, RAB11A, ZNF628, RPL23, CNDP2, IQGAP2, SCRIB, PSMB4, RSRC2, MID1, PRKCSH, CLTC, TUBA1B, KIF11, TARS2, SKP1, PSMG2, RPL26, ALDH3A2, FILIP1L, SRSF9, PTRHD1, UBE2G2, PPP1R7, COPE, NDUFS2, ADGRG4, TET1, TSLIG3B, MTA2, RAB21, PHOX2B, EIF1AX, H1-3, TXNDC5, DDX47, MIEN1, NIP7, OGA, MIX23, EIF2S3, YTHDC2, LGMN, SRP68, EIF5B, GAR1, ARHGDIA, PFAS, HINT2, UFL1, TXNL4A, GKAP1, RRAS2, PSMA3, SMARCC2, TOMM40, KRI1, NELFA, ACTR1A, EIF2S1, RPLP1, CSTF3, DPYSL3, TPI1, DNAJC2, MAZ, PXDNL, GOT1, THOC6, SRRM1, TSR1, SRSF3, CHMP4B, SULT1A1, GAPDH, BASP1, DNAAF5, ARPC2, NDUFB11, RUFY3, SLC1A5, PSME3, RPS10, SON, TECR, JPT2, LCP1, VCP, KRT81, PRPS1, ARRB2, ZNF256, PHF3, FIP1L1, UBA1, P3H1, BCAT2, ITCH, AP2S1, PHB1, MTDH, CUL5, NOLC1, HADH, DUT, ELAVL1, SLMAP, DDRGK1, SPATA31H1, ATP1A1, RPS28, ATXN2, TMEM63A, HMGB3, TMED7, HM13, NDUFA5, CUL1, SET, RPSA, RAB13, CSTF2, SF3A3, ACADSB, PBX3, ATIC, AKAP17A, CTNNA1, SPICE1, SPART, NOC3L, LDAH, NUDCD2, H1-0, SUPT5H, HARS1, OSBP, RFTN1, PIN4, CPSF7, ACADM, PSMA6, MYL12B, FUS, DCXR, DBNL, KRT19, SPOUT1, RNMT, PKM, ECHS1, BAIAP2, HSPA4L, EPB41, KIAA1549, ARL6IP5, PSPC1, ZNF836, AKAP8, TIMM44, GORASP2, PREB, ATP5PB, CHMP1A, DENR, TMEM43, PSME3IP1, GMPS, CBR1, MRI1, WDR77, RBX1, RPS3A, RO60, COPS2, HK2, SSB, LIN7C, UBFD1, NUCLEOLIN, COASY, XIRP2, PFKFB4, SEC23IP, EIF4G3, THOC2, GGCT, ACBD3, CHCHD4, RTN4, COPS5, PDCD6IP, RPS6KA3, CLINT1, REXO2, ESPN, VMA21, TRA2A, IKBIP, SLIRP, CCT4, NCAM1, WDR25, ELOB, NNT, PM20D2, PFDN2, GALK1, MRPL55, ATP6V1G1, COTL1, EMC3, GYS1, CFDP1, HMGN5, LTA4H, PEX19, DCTN3, ARHGAP28, RPS7, GTF2I, KLHL17, COXFA4, RNF40, PGK2, PCLO, HGS, CLPX, SRP9, COPS4, ADAR, RAB4A, STAG2, NDUFAF2, CFAP20, OTUD6B, ADI1, NDUFA13, PAK2, WRNIP1, HSDL2, LMNB2, ALDOC, WDR87, CAP1, VTA1, COPG2, NACA, INA, ATP1B3, SMC4, CCDC6, DAP3, KRT18, RALY, TRMT1L, PGM1, GRN, GIGYF2, G6PD, HNRNPUL2, ERH, XPO5, USP10, KLHDC7B, BDH2, RPL37A, SNX2, MMAB, PAWR, RPS20, SCAMP1, SCO2, FMO4, SYMPK, TXLNA, CNEP1R1, DSTN, CPNE3, RAB35, NVL, AK2, NEB, GAPVD1, SUMF2, CCDC85C, CD81, HUWE1, CLASP1, ITGB1, DNAJA2, MYCN, SMARCE1, NAA10, VAT1, SPTAN1, KLC1, AFF4, RPL29, ACO2, SLC3A2, SNRPD1, RIF1, PABPN1, MACROH2A2, RBM14, RPA3, GDI2, MGST3, EIF3F, IMPA1, EPRS1, CCT8, KPNA3, BRD3, SNAP23, TCEA1, RPS27, SNW1, NFE2L1, CPSF6, RTN3, TRAP1, CADM1, MIA3, EXOSC7, TRMT10C, PSMD10, COL14A1, NASP, NOC2L, H2AZ2, UNG, RPL8, BTF3L4, ST3GAL4, UBQLN2, NUP50, PTPA, RANGAP1, ANXA2, ALMS1, ITPA, RBM34, RPL6, DNAJB1, TOP1, YWHAQ, RNPS1, UTP20, OSMR, NME4, SCFD1, SEC31A, NOP58, UBXN4, DDX21, NUP58, GTF2F1, MAP4, PRKAG2, MRPS26, STAU1, CAPRIN1, ANP32B, TM9SF3, ARF3, UBE2T, ZC3H18, MNS1, NAXE, SH3BGRL3, TFAM, LANCL1, SLC25A5, PHPT1, COPZ1, IDE, DDX19A, OPA1, RAB1B, UBR4, SRI, CUL4B, VAMP7, AIP, C11orf58, NOP2, CIAPIN1, SERPINH1, WDR3, LRRC27, CAPZA1, CENPV, CPOX, OLA1, ZC3HAV1, UBE2V1, MRPL11, KRT17, ESD, AKR7A2, THOC5, RPS26, NHP2, CAPN2, DSG2, PLPBP, LUC7L2, TWF1, MTHFD1L, ETFB, BEX3, CNTROB, SEC61B, CDK12, ADRM1, UBE2O, COA6, CHCHD2, SCARB2, HNRNPUL1, ZNF862, FEN1, CSDE1, DNAJB8, MRPS23, FH, CALD1, GAA, MRPS9, ASH1L, GET4, ECI2, UBE2M, COA4, OR51E2, PPHLN1, KCTD12, PRDX6, CYP7B1, ZSCAN29, ACTR5, RHOB, LRRC40, MCM5, OXSR1, HTATSF1, SAMM50, APMAP, NDUFA10, ELP1, SDF2L1, DOCK10, LTV1, LRBA, COQ8A, RPL17, EDC4, SEPTIN11, ATL2, PWP2, HS2ST1, DARS1, ANAPC7, TMEM109, VAV2, ARL1, PDHA2, PFKP, NME2, DYNLL1, GTF3C1, PYGB, WDR12, TCP1, STX7, TPX2, NIN, HMGA2, PGRMC1, SNX6, COPA, GRHPR, RPL24, GMFB, USP14, NUP214, SPCS3, ERLIN2, FECH, RBMX, CNP, ERP29, DNAH14, SNRPC, EMD, LAS1L, ILF2, EXOSC4, M6PR, RAD23A, SERPINA12, NCAPG, COX4I1, TAF1L, UGGT1, BAZ2B, PPIB, MRPS10, RPL13A, TMX1, RPS6, SNX5, EIF4A1, MESD, HNRNPA1, RPL36, FKBP1A, BAZ1B, MICALL2, MCM4, RBM12, GNA11, EEF1G, RPN2, PDAP1, CBX5, RANBP3, XPO1, CYC1, MSN, HACD3, H1-10, MBD3, JMJD4, FLNA, CCT2, TMED4, RANBP1, UBE2N, CPD, PLEKHG1, PQBP1, PRAM1, GLO1, PCDH17, NUDC, CDK5RAP3, ERGIC1, PSMA7, PAFAH1B2, SMS, SRSF6, U2AF1, KPNB1, CKAP2, LSM4, TMEM205, HSPE1, RPL7, EZR, EIF3C, HDHD5, PEF1, AHCY, RDX, OCRL, TPD52L2, CLNS1A, DPH2, PRDX4, DHX37, RER1, PLIN3, MRPL28, NDUFAF4, OR1N1, DDX39A, MANF, NDUFS5, AKR1B1, DDX46, TOMM6, VAPB, PTPN1, PSMD3, RPL21, PSMA2, SERPINB1, PDCD5, TRIR, TPT1, GANAB, UBXN1, IVD, USO1, PDE6A, TOR1AIP1, HSPA2, CORO1C, GTF2F2, RDH16, CLPB, DNAJB6, GRSF1, RBM25, PHGDH, DNM1L, KHDRBS1, TIMM8A, PFDN4, EMC2, HDGF, BYSL, WDR17, STIP1, LAMA3, PRMT3, NCBP1, DNTTIP2, SNRNP27, CAPZA2, NDUFA8, TLR7, NDRG1, ETFA, BAIAP2L1, DHX8, CRYZ, SEC23B, MTREX, DKC1, NUP62, STMN1, ALOX12B, SPTLC1, PRPF40A, NCAPD2, RPL28, PNP, STX4, EEF1A1, TRMT1, CEBPZ, TACO1, EIF1, LRRC47, TES, CCDC150, SEC62, ATP5MF, IGBP1, NENF, HIGD1A, EPB41L3, S100A11, PPIL1, FLNB, AGPS, GALNT12, HSD17B4, PITRM1, RAB2A, FTSJ3, VPS13D, MOGS, ARL6IP4, IRF2BP1, USP39, HSD17B12, RPAP3, CLCC1, VCL, RAB8A, NDUFB3, DLAT, LGALS3BP, MCM6, PSMB10, BAG2, MRPL12, ERMP1, EIF2B1, SRP72, PSMC6, CUL3, KIFBP, SRPK1, RFC5, PSMB2, ACTR2, HBS1L, SLC25A3, MATR3, ABCA2, PIN1, SNRPD2, LSM5, KPTN, KRT6A, TOMM70, COLGALT1, SAR1A, CCDC47, AKAP8L, CSTB, RBM10, TSNAX, HIBADH, SF1, GK3, PRKDC, RPL35A, RPS16, IMMT, DFFA, HNRNPH2, NAMPT, PAK4, BCAS2, TOPBP1, BRD4, GNB1, HELLS, LAMC1, SNAP29, LLPH, PPP1CA, PYCR2, TUBG1, DIS3, PPP1R12A, UFM1, WARS1, BANF1, LRRC53, TMA16, SRPRA, TYMS, LUC7L, MAPK1IP1L, RBM4, PSMD13, COX5A, CD59, ZC3H11A, GLRX5, TMEM165, WDR45B, DNAJC3, TNPO2, LIG3, MDH1, BAZ2A, PPP1R14C, ZC3H15, CRELD2, PDCD2L, ANKS1B, RAD23B, YARS1, CCDC22, EIF3J, ZNF541, ADAMTSL4, TBCB, SAMHD1, SSRP1, SCEL, RPL19, LMAN1, NUP88, NTMT1, RPS29, FDFT1, HSP90B1, ISYNA1, RPS27L, MBD1, OAT, POLR2C, RRP1B, CTBP2, FAHD1, TARS1, DNAJA1, SELENOH, UBA52, SPR, DYNC1H1, MRE11, PUS1, EEF1A2, KIF5B, EEF1E1, KLC2, PC, PGK1, XPO7, SEC63, RPL34, MAPKAPK2, ACTG1, TAGLN2, IARS1, UBE2I, SNRNP40, UBL4A, PABPC4, CIDEA, RRP9, TIMM50, DDX6, MOV10, FAM120A, SKIC8, DHX15, DRG1, PELP1, OR51B6, PAPSS1, CSTF1, EFL1, VAMP8, TMED9, SLC25A34, SYTL4, TBCA, MXRA7, PMPCB, TIMCC, RTRAF, NME1, HDLBP, PLS3, POLR2I, GSTM3, SNRPA, EIF2D, SDE2, UNC45A, KRT82, NIPSNAP1, LCT, ATOX1, HNRNPDL, LMO7, INCENP, CAPZB, GPHN, ALB, PSMD7, DAZAP1, RHOA, SLC29A1, ABCF2, SPCS2, RPS23, HMGN3, GOLGB1, SLC12A2, CTSD, RBMS1, TRIM4, ELOC, LARP7, TCOF1, CCDC102A, CHCHD3, RPS27A, ACSL3, SCN1A, CACYBP, P4HB, MRPS2, EIF2AK4, TP63, SHQ1, SRSF5, PPP2R2A, NAA50, NSFL1C, REEP5, PSMC5, ABCE1, TMSB4X, HNRNPH3, FANCI, AKR1A1, COPS7A, NPEPPS, PRPS2, IMPDH2, EPS15L1, UBTF, RPL31, KHDC4, SUMO1, TXN, GLUD1, TCERG1, PCYOX1, SMC2, GNB2, YWHAH, SPTY2D1, DNAJC9, SACM1L, MPST, RPL18, SF3B2, TFG, RBBP7, ST13, EIF2B5, UBA3, HSPA4, CFL1, IARS2, PYM1, IPO9, ATP5F1A, NIFK, NDUFV1, HMGB1, DDB1, NAP1L1, ELAC2, ARFIP1, ATP5F1C, GLYR1, BRWD3, ZNF514, WDR43, CBX1, ACTR3, NUP205, RAB5A, YES1, NUP133, RPL4, ATP6V1B2, EIF4E, RPL18A, U2SURP, SH3GL1, GNS, RNPEP, HEXA, MYCBP, EEA1, CSK, RB1CC1, IBA57, PPIC, PODXL, SPTBN1, RPS15, GTPBP4, COX5B, SUB1, MYDGF, PSMD5, CLIC4, ATP6V1A, CACNA1A, TBL3, API5, SDHA, NLN, OGFR, HAT1, EIF3M, SUPT6H, MSH2, CHAF1B, MRPS27, RPLP0, UBLCP1, MAPK1, EHD4, EIF3I, GALNT2, GTF3C2, PKN2, MSI2, ARPC4, TRUB1, TST, NCBP3, DNAI3, SEPTIN7, POFUT1, HP1BP3, PPP3R1, CCAR1, AP2A1, SF3B4, CNOT1, JAGN1, GSTK1, ANKHD1, GNB3, SUMO2, SEC24B, ATP1B1, PNN, GUK1, SRP14, PSMD9, NUDT5, PRDX5, RXFP1, KDM1A, AK1, HINT1, SF3A2, HNRNPF, DNMT1, EIF4H, PEBP1, PSMA1, MRPL46, ASNS, NYNRIN, SEC61A1, PAF1, GID8, MRPL3, DNAJB11, GRAMD1A, PRPF3, CSNK2A2, PDHA1, ITGB8, AP3B1, RPL5, ZC3H14, CRNKL1, ARPC1A, GLA, SACS, CIP2A, HSD17B10, PDXK, CTPS1, ARID1A, SETDB1, MYL6, NDUFB10, MTHFD2, SARNP, CNOT9, IMPDH1, CDKN2A, APEH, ACTRT1, LMNA, FAF2, EAF2, SCARB1, UBXN7, NDUFS7, CFL2, ACTB, NONO, GNG12, AHCYL1, POLR2H, PSMD14, PSMB5, IGF2R, RPL36A, PSMD12, SFTPB, PSMC2, RPL38, PRSS3, LRPAP1, SAFB, PLEC, HR, ECI1, RPS12, ATXN10, CARM1, CRKL, NUDT19, CAB39, FKBP3, NUCB2, LUC7L3, BACC1, TUFM, EGLN1, PGLS, MAP1B, PMM2, FXR2, CKAP4, FARSB, APRT, PHLDB1, TALDO1, BRI3BP, OCIAD1, DDOST, MRPS28, ATP5MK, NUP43, SEPHS1, EMC8, MAPK14, ALG5, MRTO4, LSM3, PSAT1, PPP5C, ATAD3B, GLOD4, SRMS, TTN, VBP1, DCAF4, UMPS, PAFAH1B1, YTHDF2, PGD, HERPUD2, VAMP3, GOLM1, ADD3, SBNO1, TPM4, SEC24C, GNPAT, GTF2E1, U2AF2, AK4, NDUFAB1, PHAX, WBP11, MYH14, SLC25A1, SYAP1, CRABP2, CDK1, UQCRC1, CALU, MYG1, FASN, PCM1, CWC15, ATP5ME, SESTD1, RPS13, RRP12, MRPS34, ALDH5A1, GSK3A, CDV3, USP5, PRKAR2A, AKAP12, ATG2B, UTP14A, RIPOR2, PPP6R1, FAT4, DDX17, TMEM263, CDC37, MAGOH, NAPA, WTAP, NUP85, WDR91, PNLDC1, RANBP2, SRSF2, TUBAL3, CSRP2, SCML2, CHKB, BAX, ANKFY1, CHMP2A, CAPN1, LACTB2, DNAH7, UGT2B15, ASPH, EIF4B, HNRNPD, CALM1, RUVBL2, MAP2K1, ABHD10, HNRNPA3, CERS2, GNG7, SSR1, AP3S1, IDH3B, RALGDS, H3-7, ATM, TIMM9, ENO2, COPS3, PAPOLA, RNF2, PPME1, PBK, ARF6, HADHB, VPS29, MYF6, PMPCA, MCMBP, KPNA6, CPVL, CUL2, RPL10A, XPNPEP1, WBP1, S100A10, IFT172, LARS1, ACOT9, CC2D1B, NT5DC1, CTNNB1, RPL3, PI4KA, BUB3, GABARAPL2, USP9X, PFDN5, RIMS1, ATP5F1B, POLE3, DDX18, CLPTM1, DPYSL2, OSBPL8, FSTL5, MDH2, GARS1, LIMA1, HECTD1, DCTN1, ADD1, PGM2, HCFC1, DRAP1, DDI2, EBP, CBX3, RBBP8, CHTOP, TUBB6, CIAO2B, IPMK, HMGN2, APC2, EDF1, MAVS, JUP, SERBP1, CLTA, ME2, GSPT1, SEPTIN2, PLP2, BRSK1, ARL6IP1, NUP35, TNPO3, TUBB2B, ACAT2, CADPS, NOB1, PFDN1, GCDH, SSU72, TOMM22, XRCC1, XPOT, EIF2B3, PDCL3, YBX1, RBM22, RMDN3, UHRF1, PRDX1, CNBP, MRPL41, C10orf120, MAGED2, CAPNS1, DRG2, KIF23, PUS7, NCAPH, TM9SF2, LBR, NUFIP2, BRCA2, SAE1, MYO6, CKAP5, LRRC59, GPX1, RCN1, P4HA1, ACLY, UBE2K, UPF1, PTMA, NUP153, AK3, ATP5PF, STT3A, IDH2, SCAF4, POLR2G, ACOT1, PAFAH1B3, HDDC2, RPLP2, CBR3, ADSS2, MCCC2, EIF3H, TUBA1C, ARPC5, DYRK4, RPN1, PEA15, RHOC, HNRNPA0, CNPY2, PHYKPL, ELL2, RHEB, NID1, SNRPB2, SMARCA5, ATXN2L, ALDH2, TBR1, PSMD8, MCM2, YWHAG, AARS1, DLST, PCNA, PREP, EIF4A2, RPS5, LSM8, JARID2, RAET1E, THOC1, SF3B5, HLA-A, PDIA3, SYNCRIP, ATP2B1, TFRC, SCAI, MRPL43, GEMIN4, GNAI2, C11orf98, GSTO1, WDR82, MEAF6, KRR1, CTSA, WDR18, GSR, MAD2L1, RDH11, LMNB1, TOX4, POLDIP3, MYO15A, PPP4C, SNRPF, IFIH1, RPS21, ZNF428, IDH1, BLVRA, ACSL4, PDIA6, RARS1, PNO1, ZFR, RRP1, UBE2E1, RBBP4, PGAM5, GLS, PPIL4, PRDX2, FUBP3, YTHDF3, FUBP1, H3Y2, UCHL3, SOD1, NPM1, GLRX3, COPG1, MRPS17, TOMM34, TMA7, ALDH1B1, MYBBP1A, NIT2, RAB14, CD2AP, ZNF879, PHIP, RBBP9, SPC24, EHD3, LYRM7, ATP6V0D1, TMOD3, SAP30BP, PPP3CA, HSP90AA1, EEF2, SNX1, RFC3, VAPA, YY1, GADD45GIP1, RPS11, SRP54, GLB1, REM2, STAT1, WDR1, CCT6A, HEATR1, VPS35, PELO, CNIH4, ARF4, RPS15A, CD99, KIF14, RAD50, SHROOM3, TIMM13, TTC3, SRM, MRPL47, NECAP1, AIM2, SLC39A14, HEBP2, EIF3G, GCN1, ALDH7A1, RPL12, AP3D1, NADK2, EIF4G1, TPM1, AHNAK, RAP1A, COPS8, PACSIN2, PDHX, YME1L1, RPL27A, ACOT7, TUBB2A, THOC3, RAB10, RPS3, LSM12, ACTA1, OXCT1, RPL36AL, HNRNPK, GRB2, YWHAZ, DZIP1, ADSL, PDS5A, LETM1, DSP, LRRC25, COPB1, MRPL19, BCLAF1, KHSRP, IMP3, RBM15, ITPRIP, SLC7A5, PEPD, BLVRB, ARGLU1, TXNL1, SMNDC1, MRPL53, SF3B6, SND1, SLC25A6, ZCWPW1, TRA2B, ZC3H4, ATP6AP2, SNRPG, ARHGEF1, OTUB1, ABCD3, PPM1G, PRP4K, ENY2, FAM50A, NUP210L, SMARCA4, EPB41L2, RAB5C, PHF5A, RPL27, IQSEC2, IK, CYB5B, ATP5PD, RPA2, HMGB2, H1-2, PGP, H2AC20, DIAPH1, GFM1, RPL11, SDF4, PSIP1, LSS, RPL35, CPSF2, TMEM258, LYAR, PPP1CC, SEC61G, DEK, SARS1, SRPRB, UCHL5, HYPK, NUDCD1, RPL15, OGDH, PPP1CB, FKBP2, ADGRL4, RAC1, STXBP5L, ME1, AARS2, LIN9, SNRPD3, ACP1, TMTC3, VDAC2, RBFOX1, MDGA1, MRPS7, DDX60, PRDX3, DCAF7, C8orf33, WDR5, PES1, FDPS, NPLOC4, PYGL, SHMT2, PFKM, ERBIN, PCBP3, GET3, IPPK, FKBP10, MYO9A, COL22A1, PHF6, PSMD4, HNRNPM, ZMYM4, DCUN1D5, DSC2, MLEC, PTCD3, UQCRB, ATP6V1E1, NANS, MFAP1, THUMPD1, STOML2, GEMIN6, DNAJC7, AP2M1, RPL13, KCNK6, APEX1, SAPCD2, PSMB1, POLD1, SUPT16H, SRRT, NDUFB7, NOL11, ARHGAP25, GPX4, SRSF1, GDI1, UQCRC2, PLD3, ANXA5, CAST, CKS2, EVPL, PDS5B, TLN2, TOP2A, NMT1, POLR1G, NUP210, TMPO, TMED2, PPIH, LDHB, NTPCR, SUCLG1, TIGAR, IGF2BP1, SMC1A, GNAI3, NDUFA2, AIFM1, NUP155, WRN, PPT1, TMED10, MARCKS, SART3, NSUN2, SNRPA1, PPAN, ATMIN, PDLIM1, WDR75, NDUFC2, HPRT1, ESYT1, KCNN4, ZNF483, PGAM1, GIPC1, TEKT3, PSMD1, RRBP1, PCBP1, TP53, MCM7, PABPC1, CCAR2, DHCR7, BCCIP, PFN2, SRSF10, CDK9, RALA, PTMS, TNN, DICER1, FBXL5, RFC4, MRPS22, MGST2, NDUFS6, TSFM, TOP1MT, RAVER1, H2BC12, SFXN1, SH3GLB1, PARK7, SLC35D1, MARS1, PLOD1, DDX5, DIABLO, FANCM, SLC25A13, CBS, GABPB1, AHSG, DNAH9, MRPS6, PPIA, STRAP, RCN2, TOMM5, CEP290, NFU1, DDX41, RFC2, C1orf35, SDHB, KARS1, HSPA5, TIMM10, HDAC2, RASSF2, EPPK1, RAB23, FABP5, H2AC21, SRSF11, PPAT

Column: 41598_2024_60593_MOESM2_ESM.xlsx-Supplementary_Table_S5-Supplementary_Table_S5_Summery_of_expression_profiles_of_representative_candidates_in_different_analyses
Genes (116): RPS7, WDR45B, SACM1L, PCBP3, SUCLA2, UNG, GK, YBX3, H1-10, KCTD12, MYH9, ECI1, NAMPT, RPL19, FARSB, ELF2, ACTR2, ERP44, DAZAP1, EMG1, ACTN1, ZDHHC6, TMEM109, RPS3A, ABCF1, ABCE1, RBBP7, ARF5, DNAJB11, PCDH19, CELSR3, MTPN, RPL12, VIM, SPART, SMNDC1, EPPK1, GNB2, MKI67, ITGB1, IRS4, ANKFY1, SARS1, GET4, EPCAM, NAA15, NTMT1, ATP1A1, CNTN1, TAGLN2, JADE1, SNX27, NAA50, RPS16, NDRG1, MRPS2, RAC3, ADD3, ACTN4, SMN1, SAMD5, SAMHD1, DNAJC2, WDR75, NOM1, SHTN1, PRKAR2B, IPO9, OAT, PDXK, GFRA1, STUB1, MRPL39, TSNAX, BAX, RO60, BEX3, OR51E2, H2AC20, SLFN11, CD44, UTP15, IQGAP2, EN2, NAF1, COPG2, ME1, ME2, ZNF827, SETD7, AGK, CIAO1, POLK, UBE2V2, RACK1, TUBB2B, MIF, TPM4, GET3, SSBP1, GK3, MLEC, PPP1R14C, REPIN1, PPID, DDX17, HNRNPL, RBBP9, ATP2A2, NUP50, FDFT1, BASP1, CNDP2, PDZD8, PUS1, CSK

Column: 41598_2024_60593_MOESM2_ESM.xlsx-Supplementary_Table_S5-Unnamed_1
Genes (110): RBBP7, SARS1, ME1, YBX3, RPL19, ATP2A2, RPS16, ECI1, CNDP2, ACTR2, DNAJC2, SMN1, SSBP1, ADD3, UBE2V2, PPP1R14C, RPS3A, UNG, VIM, BEX3, NTMT1, NOM1, GK3, PDZD8, KCTD12, ME2, GET3, PPID, EN2, TUBB2B, ACTN1, BASP1, FARSB, MLEC, GFRA1, NDRG1, POLK, RACK1, MRPL39, TPM4, ANKFY1, GET4, ERP44, WDR45B, IRS4, RPS7, TSNAX, ITGB1, PCBP3, CELSR3, CNTN1, ELF2, SACM1L, IPO9, PCDH19, TAGLN2, ARF5, DNAJB11, CSK, UTP15, PUS1, SPART, SMNDC1, GNB2, H2AC20, EMG1, STUB1, ATP1A1, CIAO1, SUCLA2, RPL12, EPPK1, CD44, TMEM109, PDXK, SAMHD1, ZDHHC6, ABCE1, RAC3, ZNF827, MTPN, COPG2, RBBP9, DAZAP1, SLFN11, NUP50, MKI67, FDFT1, BAX, H1-10, NAMPT, SETD7, SAMD5, JADE1, OR51E2, SNX27, GK, RO60, EPCAM, OAT, MYH9, NAA15, REPIN1, WDR75, NAA50, SHTN1, MRPS2, NAF1, IQGAP2, DDX17
